Paper: PMC9886283 (part 122 of 238)
Gene lists read by software from the paper's tables and supplementary files (Rummagene). Names were converted to human gene symbols, whatever the organism studied; row order is not kept.

Column: Table1.XLSX-target_module_dn_symbol-Unnamed_78
Caption: Click here for additional data file
Genes (2443): A2M AACS AAGAB AAK1 AARS1 AASS ABCA3 ABCB6 ABCC9 ABCD4 ABCE1 ABCF3 ABHD10 ABHD18 ABHD4 ABHD5 ABITRAM ACACA ACADM ACAT2 ACBD3 ACBD4 ACD ACHE ACKR3 ACKR4 ACLY ACO1 ACOT13 ACOT7 ACOT9 ACP3 ACP6 ACSL1 ACTB ACTL6A ACTN1 ACTN3 ACTN4 ACVR1B ACYP2 ADA2 ADAM22 ADAM23 ADAMTS1 ADAMTS2 ADAMTSL2 ADAMTSL3 ADAP2 ADCY2 ADCY3 ADCY7 ADCY9 ADGRB2 ADGRE5 ADH1A ADH1B ADH5 ADI1 ADIPOQ ADISSP ADK ADO ADORA2B ADRM1 ADSL ADTRP AFG3L2 AGAP1 AGAP2 AGBL2 AGPAT4 AHNAK2 AIFM1 AJAP1 AKAP17A AKR1B1 AKR7A2 AKR7A3 ALAS1 ALCAM ALDH1A2 ALDH3A2 ALG12 ALG3 ALG5 ALG6 ALKBH4 ALOX12 ALOX5AP ALPK1 AMD1 AMDHD2 AMIGO2 AMOT AMPD1 ANAPC1 ANAPC10 ANAPC13 ANAPC5 ANKFY1 ANKHD1 ANO2 ANOS1 ANP32B ANP32E ANTKMT ANXA11 ANXA2 ANXA3 ANXA4 ANXA5 ANXA9 AP1G1 AP3B2 AP3D1 APBB1 APC APEH APEX1 APLNR APOBR APOL2 APOO APPBP2 APRT AQP1 ARAP1 ARF1 ARFGEF1 ARFIP2 ARHGAP17 ARHGAP19 ARHGAP24 ARHGAP25 ARHGAP35 ARHGAP5 ARHGDIA ARHGDIB ARHGDIG ARHGEF12 ARHGEF28 ARHGEF40 ARID3B ARID4A ARK2N ARL1 ARL14 ARL4D ARMCX1 ARMCX2 ARPC1A ARPC1B ARPC4 ARPP19 ARSB ARVCF ASAP1 ASAP3 ASB8 ASCC1 ASCC3 ASCL1 ASF1B ASH2L ASIC2 ASMTL ASNS ASPM ASPSCR1 ATF3 ATF5 ATG14 ATG3 ATMIN ATP11B ATP13A1 ATP13A2 ATP1B1 ATP2A3 ATP2B2 ATP2B3 ATP5F1A ATP5IF1 ATP5MC1 ATP5MC2 ATP5MG ATP5MJ ATP5PB ATP6AP1 ATP6AP2 ATP6V0B ATP6V0E2 ATP6V1D ATP6V1G1 ATP6V1H ATP7A ATP9A ATPAF2 ATRAID ATXN10 ATXN2 AURKA AURKAIP1 AURKB AXL AZGP1 B2M B3GNT3 B4GALNT1 B4GALT5 B4GAT1 BABAM1 BACE2 BAD BAG1 BAG2 BAG3 BANF1 BATF3 BAZ1A BBIP1 BCAN BCAP31 BCAS3 BCKDHB BCL7B BCLAF1 BCORL1 BDH2 BEX1 BICC1 BICDL1 BIN1 BIN3 BIRC5 BLCAP BLK BLM BLMH BLVRA BLVRB BMP2K BMP4 BMS1 BNIP3 BOLA1 BOP1 BPNT2 BRD1 BRD3 BRD4 BRD9 BRF2 BRPF1 BRWD1 BST2 BTAF1 BTBD1 BTBD2 BTBD8 BTD BUB1 BUB1B BUB3 BUD23 BZW1 C11orf24 C19orf53 C1QA C1QB C1QBP C1S C1orf174 C1orf54 C2CD5 C3AR1 C5orf15 C7 CA10 CA2 CA5B CAB39 CACNA1D CACNA1H CACNB1 CACNB3 CACNG4 CAD CADM3 CALCOCO1 CALR CAMK1 CAMK1D CAMK2A CAMK2B CAMP CAND2 CANT1 CAPN11 CAPN5 CAPNS1 CARF CASD1 CASK CASP3 CASQ1 CASS4 CAST CBFA2T3 CBFB CBLN1 CBX5 CBX6 CBX8 CC2D1A CCDC134 CCDC186 CCDC28A CCDC57 CCDC59 CCDC69 CCDC86 CCL11 CCN5 CCNA2 CCNB2 CCND3 CCNE1 CCNF CCNI CCNT2 CCT3 CCT4 CCT5 CCT7 CCT8 CD151 CD164 CD1C CD302 CD320 CD3G CD40 CD5 CD52 CD59 CD63 CD68 CD93 CDC14B CDC20 CDC23 CDC25A CDC25B CDC42SE1 CDC45 CDC50A CDC6 CDCA3 CDCA4 CDCP1 CDH11 CDH22 CDH9 CDK1 CDK19 CDK2 CDK20 CDK2AP1 CDK4 CDKL2 CDKN1A CDKN3 CDO1 CDR2 CDT1 CEBPB CELF3 CENPA CENPB CENPF CENPI CENPO CENPU CEP135 CEP192 CEP295 CEP57 CEP68 CEPT1 CERK CETN3 CFAP46 CFAP74 CFDP1 CHAC1 CHEK2 CHERP CHIC2 CHL1 CHMP1A CHMP3 CHMP4A CHMP7 CHP2 CHPF2 CHRNA10 CHST11 CHTOP CIDEA CIT CKLF CKS1B CKS2 CLBA1 CLDN10 CLDND1 CLEC10A CLEC16A CLEC5A CLIC1 CLIC2 CLIC4 CLIP2 CLOCK CLP1 CLPB CLPP CLPX CLSTN1 CLTC CLU CMA1 CMC2 CNDP2 CNKSR1 CNN2 CNNM1 CNOT2 CNOT9 CNTN2 COA1 COA7 COASY COG2 COG4 COL4A4 COL5A2 COL5A3 COL8A1 COL8A2 COMMD4 COPB1 COPB2 COPS3 COPS6 COPS7B COPS8 COQ10B COQ2 CORIN CORO1C COTL1 COX15 COX16 COX6B1 COX6C COX7A2 COX7C COX8A CPA3 CPLX2 CPM CPNE3 CPQ CPSF1 CPTP CRABP2 CRB1 CREBBP CREG1 CREM CRLF3 CRMP1 CRTAP CRYZ CSDC2 CSDE1 CSE1L CSF2RA CSK CSNK1A1 CSNK2A1 CSNK2A2 CSPG4 CSPP1 CSRP1 CST3 CSTF1 CSTF2T CTBP1 CTCF CTDNEP1 CTH CTNNAL1 CTNND1 CTRL CTSA CTSL CUEDC1 CUEDC2 CUL1 CUX1 CXCL10 CXCL14 CXCL3 CXCL5 CXCL9 CXCR6 CYB561D2 CYB5B CYB5R1 CYBRD1 CYFIP2 CYP2D6 CYP3A5 CYP46A1 CYP4B1 CYP51A1 CYREN CYTH1 DAAM2 DAG1 DAPP1 DARS1 DARS2 DAZAP1 DAZAP2 DBF4B DCAF1 DCAF17 DCAF4 DCK DCTD DCTN1 DCX DCXR DDN DDO DDOST DDX11 DDX19A DDX23 DDX25 DDX39A DDX3Y DDX42 DDX49 DDX50 DEF6 DEGS1 DEK DENND1B DENND3 DENND4A DENND5A DENND6B DEXI DFFA DGCR2 DGKG DHCR7 DHRS11 DHX15 DHX32 DHX35 DHX57 DHX58 DHX8 DICER1 DIP2C DIPK1A DIPK2B DIXDC1 DKC1 DLD DLG3 DLGAP5 DLX5 DMAC2 DMAC2L DMD DNA2 DNAAF1 DNAAF2 DNAI4 DNAJA3 DNAJB1 DNAJB6 DNAJB9 DNAJC1 DNAJC10 DNAJC28 DNAJC9 DNAL4 DNASE1 DNM1 DNM1L DNMT3A DNTTIP2 DOC2A DOCK1 DOCK9 DOLK DONSON DPAGT1 DPH2 DPH5 DPP6 DPT DPYSL2 DRAP1 DRC11 DRICH1 DSC1 DSC2 DSG2 DTNB DTX2 DTYMK DUOX1 DUSP11 DUSP26 DUSP4 DXO DYM DYNC1LI1 DYNC1LI2 DYNC2I1 DYNLRB1 DYRK4 DZIP3 E2F4 E2F8 EAPP EBNA1BP2 ECD ECH1 ECHS1 ECI2 EDC3 EDF1 EDN1 EDRF1 EED EEF1A1 EEF1A2 EEF1D EEF1E1 EEF2 EFCAB14 EFCC1 EFHD2 EFNB1 EFS EGF EGFL6 EHD2 EIF3B EIF3D EIF3E EIF3K EIF3L EIF4A3 EIF4EBP1 EIF4G2 EIF5 EIF5A ELAC2 ELAVL3 ELAVL4 ELK1 ELL2 ELMO2 ELOA ELOB ELOVL6 ELP1 ELSPBP1 EMC6 EMC8 EMC9 EMP3 ENDOG ENO1 ENOPH1 ENOX1 ENPP2 EP400 EPB41L2 EPHB1 EPOR EPRS1 EPS8L1 EPS8L2 ERAL1 ERC1 ERCC6L ERF ERGIC2 ERLIN1 ERMAP ERN1 ERP29 ESD ESRRG ETFA ETFB ETFDH ETV4 EVPL EXO1 EXOC2 EXOSC10 EXOSC2 EXOSC4 EXOSC7 EXOSC9 EXT1 EXTL3 EZH2 EZR F8 FABP5 FADS2 FAHD2A FAM111A FAM114A2 FAM120A FAM124B FAM13B FAM149B1 FAM163A FAM193B FAM222B FANCG FANCI FAP FAT1 FAT2 FBL FBP1 FBXL18 FBXO21 FBXO3 FBXO46 FBXO7 FBXW11 FBXW4 FCGR2B FDFT1 FDPS FEN1 FEZF2 FFAR3 FGD1 FGD2 FGFBP1 FGFR2 FGR FH FHIT FHL2 FHOD1 FKBP14 FKBP3 FKBP9 FKRP FLI1 FLNB FLRT1 FLT3LG FMO4 FMOD FN1 FNBP1 FOLR3 FOXO3 FRG1 FRMPD4 FRS2 FRZB FSCN1 FTL FUT1 FXR2 FXYD6 FXYD7 FZD5 FZD9 G3BP1 G3BP2 G6PC3 GABPB1 GABRG3 GAGE1 GAK GALNT6 GAMT GAPVD1 GAR1 GAS2L1 GATD3 GBE1 GBP1 GCLC GCNT3 GDI2 GEMIN6 GET1 GET3 GFRA2 GFUS GGA2 GJA1 GJA5 GJB3 GLRX GLRX3 GLS2 GLYAT GMCL1 GMDS GMFB GMPR GNAO1 GNAS GNL3 GNPDA1 GOLGA7 GOLGA8H GOLT1B GOSR1 GOT2 GPATCH3 GPC4 GPD1L GPLD1 GPM6A GPR161 GPR162 GPR183 GPR20 GPR37L1 GPR4 GPR85 GPRASP3 GPRC5A GPS1 GRB7 GREB1 GRIA1 GRIK5 GRM1 GRSF1 GSDMB GSTA1 GSTM4 GSTZ1 GTF2E2 GTF2IRD1 GTF3C3 GTF3C5 GTPBP8 GUCY1B1 H2AX H2AZ1 H2BC12 H2BC21 HACD2 HACD3 HADH HADHA HAND2 HAPLN2 HARS1 HAT1 HAUS5 HBP1 HCCS HCFC2 HCN2 HDAC1 HDAC2 HDAC3 HDAC6 HECTD3 HES2 HEXA HGH1 HIC1 HIF3A HIGD1B HIP1 HIPK2 HIVEP2 HJURP HK1 HK3 HLA-A HLTF HMG20B HMGN2 HMMR HNRNPA3 HNRNPAB HNRNPD HNRNPDL HNRNPH1 HOMER3 HOXA10 HOXA4 HOXB2 HOXC11 HOXC8 HPRT1 HPS1 HPSE2 HRC HRH3 HRK HSBP1 HSD17B8 HSDL2 HSF2 HSF4 HSP90AA1 HSP90B1 HSPA1A HSPA8 HSPA9 HSPB1 HSPBP1 HSPD1 HSPE1 HSPH1 HTATSF1 HUS1 IARS2 ICAM3 ICAM5 ICE2 ICMT ICOSLG IDO1 IER3 IFITM2 IFITM3 IFNGR1 IFRD2 IFT25 IGF2R IGSF6 IK IKZF3 IL10 IL10RA IL17RB IL18R1 IL1RAPL1 IL23A IL2RB IL36R IL7R ILK IMP3 IMPA1 IMPDH1 IMPDH2 INHBA INO80B INPP5A INPP5E INSIG1 INSM1 INTS13 INTS15 INTS9 IPCEF1 IPO13 IPO5 IQGAP1 IQSEC3 IRF6 IRX4 ISG15 ISOC1 ISOC2 ISYNA1 ITGA7 ITGAE ITGAV ITGB1BP1 ITGB2 ITGB3BP ITGB5 ITGB6 ITGB7 ITPK1 ITPKC ITPR3 ITSN2 JADE1 JADE2 JADE3 JHY JMJD6 JPH2 JPT1 JTB JUN JUP KARS1 KAT7 KAZALD1 KCMF1 KCNAB1 KCNC4 KCND1 KCNH2 KCNH6 KCNJ10 KCNJ16 KCNJ6 KCNJ9 KCNK15 KCNMB4 KCTD12 KCTD13 KCTD3 KDELR2 KDM1A KDM3A KDM4B KDM4C KDM5A KDM6B KDR KDSR KHDC4 KHDRBS1 KHSRP KIF14 KIF15 KIF18A KIF18B KIF20A KIF2A KIF2C KIF3C KIF4A KIFC1 KLF11 KLF8 KLHDC2 KLHL12 KLHL24 KLHL25 KLHL36 KLK6 KMT2A KMT5A KNL1 KPNA2 KPNA3 KPNA4 KPNB1 KRCC1 KREMEN2 KRT10 KRT7 KRT8 L3MBTL1 LAMB1 LAMB4 LAMC1 LAMTOR3 LAMTOR5 LARGE1 LARP4 LASP1 LATS1 LBR LCAT LCK LCMT1 LCMT2 LCOR LDB2 LDHB LDLR LEPROTL1 LETMD1 LGALS1 LGALS4 LHCGR LHPP LIG1 LILRB4 LIMD1 LIPE LLGL1 LMCD1 LMNB2 LMO2 LMO4 LPGAT1 LPIN2 LRBA LRP10 LRP1B LRP2BP LRRC15 LRRC17 LRRC36 LRRC41 LRRC47 LRRC8E LSM3 LSM4 LSM5 LSM6 LSS LTBP3 LUZP2 LY6E LY6G5C LY6H LY9 LYPLA1 LYRM4 LZTFL1 MACIR MAD2L1 MADCAM1 MAFF MAGOH MALT1 MAML1 MAN2B1 MANEA MAOB MAP1LC3B MAP2 MAP2K2 MAP2K3 MAP3K13 MAP3K3 MAP3K7 MAP4K1 MAP4K2 MAPK1 MAPK13 MAPK6 MAPK8 MAPK8IP1 MAPKAPK2 MAPRE3 MARK2 MBD2 MBD4 MBIP MBNL1 MBTPS1 MCAM MCM5 MCM6 MCM7 MDC1 MDH1 MECOM MECP2 MECR MED12 MED13L MED16 MED20 MED27 MED28 MED6 MEF2D MEGF6 MEIS1 MEIS2 MELK MEOX2 MERTK MEST METAP1 METTL17 METTL9 MEX3C MGAT1 MGAT2 MGP MGST2 MICALL1 MICU2 MIF MIPEP MIS18A MKI67 MKNK1 MKNK2 MKRN2 MLANA MLEC MLLT11 MLX MMP15 MMP19 MMP2 MMP24 MMRN2 MMUT MOB1A MOBP MORC4 MORF4L2 MOSPD1 MPC2 MPDU1 MPHOSPH9 MPPE1 MPV17 MPZL1 MRFAP1L1 MRM3 MRNIP MRPL12 MRPL16 MRPL18 MRPL20 MRPL23 MRPL24 MRPL3 MRPL34 MRPL35 MRPL42 MRPL46 MRPL49 MRPL57 MRPL58 MRPS12 MRPS16 MRPS2 MRPS22 MRPS30 MRPS7 MRS2 MSANTD2 MSMO1 MSN MSX1 MT3 MTA2 MTCH2 MTG1 MTHFS MTIF2 MTMR12 MTMR4 MTMR9 MTRF1 MTSS2 MUTYH MXD1 MXRA8 MYC MYDGF MYG1 MYH11 MYNN MYO10 MYO1C MYO1D MYOM1 MYOZ1 MYT1 MZF1 MZT2A N4BP3 NAA40 NAA50 NAALADL1 NAB1 NAB2 NABP2 NACAD NADK NAE1 NALF1 NANS NAP1L1 NBR1 NCAPG NCAPG2 NCBP1 NCF2 NCKAP1 NCLN NCOR2 NCR3 NCSTN NDC80 NDE1 NDP NDST1 NDUFA1 NDUFA5 NDUFA6 NDUFAF1 NDUFAF3 NDUFB2 NDUFB3 NDUFS6 NEB NECAB3 NEK1 NEK11 NEMF NEU1 NEU3 NEURL1 NFATC2IP NFKBIA NFU1 NFX1 NGDN NGF NHLRC2 NHP2 NINL NIPA2 NIPSNAP1 NIPSNAP3B NIT1 NKX3-1 NLE1 NME4 NNAT NNMT NNT NOAZFP NOC3L NOLC1 NOP16 NOP56 NOTCH4 NPAT NPC2 NPDC1 NPIPA1 NPLOC4 NPM1 NPY NR2F2 NR4A3 NR5A2 NR6A1 NRBF2 NRG1 NSD3 NSDHL NSL1 NSUN3 NT5C NTF3 NUBP2 NUCB2 NUDCD3 NUP107 NUP160 NUP188 NUP205 NUP42 NUP54 NUP62 NUP85 NUP88 NUSAP1 NXPH3 NXPH4 OAT OCEL1 OGG1 OLFML2B OR10H3 OR12D2 OR12D3 ORAI3 ORC6 ORMDL2 OSBP OSBP2 OSBPL11 OSBPL2 OSGEPL1 OVOL1 OVOL2 OXA1L OXLD1 P2RX7 P3H4 PAAF1 PABPC1 PABPC4 PACC1 PACS1 PAFAH1B1 PAFAH1B3 PAIP1 PAK4 PAK5 PAOX PAPPA PAPSS2 PARD6A PARP1 PARP2 PARVA PATZ1 PAX3 PAX5 PBK PCBD1 PCBP2 PCBP3 PCCB PCDH12 PCDH7 PCGF3 PCLAF PCM1 PCMT1 PCNP PCNT PCSK2 PCSK5 PCYT1B PDAP1 PDCD6 PDE2A PDE4DIP PDE7B PDE8B PDGFB PDGFD PDGFRL PDHA1 PDHX PDIA3 PDK3 PDLIM1 PDLIM3 PDPR PDS5A PDXK PDZD8 PEG10 PELI1 PEMT PER2 PEX10 PEX5L PFAS PFDN1 PFKFB4 PFN1 PGAP4 PGD PGK1 PGLS PGM1 PGM5 PGPEP1 PGRMC1 PGRMC2 PHACTR1 PHB1 PHGDH PHYH PIAS3 PICK1 PIEZO2 PIK3C2B PIK3IP1 PIM1 PIN1 PIP4K2B PITRM1 PJA2 PKD1 PKIG PKMYT1 PKN1 PKNOX2 PKP1 PKP4 PLA2G4A PLAG1 PLCG1 PLCH1 PLCH2 PLCL1 PLCL2 PLEC PLEKHA5 PLEKHG3 PLEKHG6 PLEKHM1 PLIN3 PLK1 PLOD1 PLOD3 PLS1 PLSCR3 PLSCR4 PLVAP PMM2 PMPCB PMVK PNKP POLA2 POLD1 POLDIP2 POLE POLE2 POLG POLQ POLR1C POLR2D POLR2E POLR2H POLR2I POLR2K POLR2L POLR3C POLR3D POLR3K POMGNT1 POMP PON3 POP1 POP4 PORCN PPA2 PPARA PPIC PPIE PPIF PPM1F PPME1 PPP1CA PPP1CB PPP1R14B PPP1R37 PPP1R8 PPP2CA PPP2R1A PPP2R2A PPP2R3B PPP2R3C PPP2R5C PPP2R5D PPP2R5E PPP3CA PPP4C PPP4R2 PPRC1 PRC1 PRDM1 PRELID3A PRELID3B PREP PRIM1 PRKAB2 PRKACA PRKG1 PRKN PRKRIP1 PRKX PRMT1 PRMT2 PRMT2IP PRMT5 PRNP PRODH2 PROZ PRP4K PRPF18 PRPF4 PRPF40A PRPF8 PRR36 PRR5L PRR7 PRRG1 PRRG2 PRRX1 PRSS16 PRSS23 PSAT1 PSD PSKH1 PSMA1 PSMA3 PSMA7 PSMB10 PSMB2 PSMB3 PSMB4 PSMB5 PSMB7 PSMC1 PSMC3IP PSMC4 PSMD11 PSMD12 PSMD3 PSMD4 PSMD8 PSMD9 PSME3 PSMG1 PSMG2 PSPH PTBP1 PTER PTGER3 PTGIR PTGS1 PTK2 PTMA PTMS PTP4A2 PTPN11 PTPN12 PTPN7 PTPRA PTPRC PTPRK PTPRN PTPRO PTPRU PTRH2 PTTG1 PTTG1IP PTX3 PUF60 PUM2 PUS1 PUS7L PVR PWP1 PWP2 PXDN PXMP2 PYCR3 QDPR QRICH1 R3HCC1 R3HDM2 RAB15 RAB1B RAB27A RAB33B RAB36 RAB3GAP1 RAB5A RAB7A RAC1 RACGAP1 RAD52 RAD54L RAD9A RAE1 RALB RALGPS2 RALYL RAN RANBP17 RANBP2 RANBP6 RAP1GAP RAPGEF2 RAPGEF5 RARRES2 RASA1 RASA2 RASGRP3 RBBP4 RBBP8 RBL1 RBM14 RBM34 RBM42 RBM6 RBM8A RBMS1 RCC1 RCN1 RECQL5 REEP2 REL RENBP RER1 RETREG3 REXO4 RFC2 RFC3 RFK RFNG RFPL2 RFX3 RFX5 RFX7 RFXAP RGP1 RGS20 RGS9 RHEB RHOA RHOF RHOH RIC3 RIDA RIF1 RIMS2 RIOK2 RIPK1 RIT1 RLIG1 RMC1 RMI1 RMND5A RNASEH2A RND3 RNF10 RNF115 RNF146 RNF19A RNF2 RNF24 RNF25 RNF4 RNF41 RNF43 RNH1 RNMT RNPEP RNPS1 ROM1 RORC RPA1 RPA3 RPIA RPL10 RPL10A RPL13A RPL15 RPL26L1 RPL27A RPL29 RPL31 RPL32 RPL34 RPL36 RPL36AL RPL37A RPL39L RPL41 RPL6 RPL7A RPLP2 RPN1 RPP40 RPRD2 RPRM RPS12 RPS13 RPS14 RPS15A RPS19 RPS24 RPS27 RPS27A RPS29 RPS4Y1 RPS6KA5 RPS6KC1 RPS7 RPS8 RPS9 RPSA RRAGA RRAGB RRM1 RRP1 RRP1B RRP7A RRP8 RRS1 RSAD1 RTCB RTF2 RTN2 RTN3 RTRAF RUSC2 RWDD1 RWDD2A RWDD2B RXRG RXYLT1 RYR3 S100A13 S100A6 S1PR1 SAC3D1 SACM1L SACS SALL1 SAMD4B SART1 SASH1 SAYSD1 SBNO1 SBSPON SCAMP1 SCAMP2 SCARB1 SCCPDH SCD SCML2 SCN3A SCN3B SCN4A SCN8A SCNN1D SCP2 SCRIB SCRN1 SCUBE2 SDC1 SDHA SDHAF1 SDHB SDR39U1 SEC11A SEC13 SEC14L5 SEC16A SEC23IP SEC24A SEC31A SEC31B SEC61A1 SEC61A2 SEC61G SECISBP2L SELENBP1 SELENOW SELPLG SEMA3B SEMA4A SEMA4F SENP3 SENP7 SERBP1 SERF2 SERGEF SERPINB13 SERPINB4 SERPINB9 SERPING1 SERPINH1 SETD2 SETD3 SETDB1 SFRP1 SFRP4 SFT2D2 SFXN3 SGCD SGF29 SGMS1 SGPL1 SH2B2 SH2D2A SH3GLB1 SHANK2 SHB SHLD2 SHOC2 SHQ1 SIGIRR SIGLEC1 SIGLEC9 SIKE1 SIL1 SIPA1L1 SIPA1L3 SIRT1 SIRT4 SIRT5 SIRT6 SIT1 SKA1 SKIC8 SKP1 SKP2 SLAMF1 SLAMF7 SLC11A2 SLC12A6 SLC14A2 SLC15A3 SLC19A2 SLC1A1 SLC1A6 SLC22A5 SLC24A1 SLC25A10 SLC25A11 SLC25A15 SLC25A22 SLC25A24 SLC25A28 SLC25A32 SLC25A37 SLC25A38 SLC25A44 SLC25A6 SLC2A11 SLC30A5 SLC30A9 SLC31A1 SLC35A1 SLC35B1 SLC35F2 SLC35H1 SLC39A1 SLC39A4 SLC3A2 SLC49A3 SLC4A3 SLC4A7 SLC5A1 SLC66A2 SLC6A9 SLC75A1 SLC7A4 SLC8A1 SLC8B1 SLC9A5 SLC9A8 SLC9D1 SLCO2B1 SLFN12 SLIRP SLIT3 SMAD1 SMAD5 SMARCC1 SMARCD2 SMC1A SMC2 SMC4 SMG9 SMPDL3B SMS SNAPC1 SNAPC5 SNED1 SNPH SNRNP25 SNRPB SNRPD1 SNRPD2 SNRPD3 SNRPE SNRPF SNRPG SNRPN SNX17 SNX5 SNX6 SNX7 SOAT1 SOCS1 SOCS3 SOD2 SORD SOS1 SOSTDC1 SOX12 SOX17 SOX18 SOX3 SOX4 SOX9 SP140L SP2 SPAG5 SPATA2 SPATA2L SPATS2L SPCS1 SPG21 SPI1 SPINT1 SPON2 SPP1 SPRYD7 SPSB3 SPTAN1 SPTBN5 SPTLC1 SQSTM1 SREBF1 SRP54 SRP72 SRPK1 SRPRB SRPX SRRM1 SRRM2 SRRT SRSF3 SRSF6 SRSF7 SSBP1 SSNA1 SSPN SSR2 SSR4 SSRP1 STAC STAM STAMBP STAT3 STAT4 STAT6 STC1 STK11 STK16 STK17A STK24 STK3 STK39 STRADA STRN4 STUB1 STX11 STX8 STXBP2 SUCO SULT1E1 SULT4A1 SUOX SUPT20H SUPT5H SUPV3L1 SURF1 SUV39H1 SVEP1 SYNCRIP SYNDIG1 SYNE1 SYNGR3 SYNJ2 SYNM SYT1 SYT11 SYT5 TAB2 TAC3 TADA3 TAF13 TANC2 TAS2R16 TASOR TATDN2 TBC1D2 TBC1D22A TBC1D5 TBCB TBCE TBKBP1 TBL3 TBP TBX21 TBX6 TCEAL4 TCEAL9 TCERG1 TCF21 TCTN3 TDP1 TEAD3 TEDC2 TEFM TENM3 TENM4 TENT4A TENT5A TEP1 TES TESC TESK2 TET3 TFCP2L1 TFDP1 TFG TFPI2 TFRC TGM2 THADA THAP4 THBS3 THRA THUMPD2 TIA1 TICAM1 TIMELESS TIMM13 TIMM8B TIMM9 TINAGL1 TIPIN TKT TLCD3A TLE1 TLR3 TM2D1 TM6SF1 TM9SF2 TM9SF4 TMBIM4 TMCO1 TMCO6 TMED10 TMED2 TMED5 TMED9 TMEM106C TMEM109 TMEM126B TMEM131L TMEM147 TMEM151B TMEM184C TMEM204 TMEM208 TMEM33 TMEM35A TMEM59 TMEM59L TMEM8B TMEM94 TMEM97 TMPO TMX1 TNFRSF10B TNFRSF11A TNFRSF4 TNIP1 TNKS TNNC1 TNNI3 TOE1 TOMM40 TOMM70 TOP2A TOP2B TOPBP1 TP53 TP53AIP1 TP53I11 TP63 TP73 TPD52L1 TPGS2 TPM1 TPM2 TPPP TPR TPRKB TPX2 TRADD TRAF3 TRAM2 TRAPPC12 TRAPPC14 TRAPPC3 TRAPPC8 TRAPPC9 TREM2 TRIB3 TRIM13 TRIM26 TRIM27 TRIM29 TRIM3 TRIM44 TRIM46 TRIM62 TRIM9 TRIP10 TRIP13 TRMT13 TRMT61B TRNAU1AP TROAP TRPC4 TRPS1 TRPV4 TSEN34 TSGA10 TSHZ2 TSKS TSKU TSLIG2 TSPAN3 TSPAN31 TSPAN32 TSPAN6 TSR3 TTBK2 TTC19 TTC28 TTK TUBA1A TUBA4A TUBB TUBB4B TUBB6 TUBG1 TUT4 TWF2 TWSG1 TXLNA TXN2 TXNL4A TXNRD1 TYMP TYMS U2AF1 U2SURP UBAP1 UBAP2 UBB UBE2A UBE2C UBE2D2 UBE2H UBE2I UBE2M UBE2N UBE2O UBE2Q1 UBE2S UBE2V2 UBE2W UBE2Z UBE3C UBR4 UCHL3 UCHL5 UFD1 UFM1 UGCG UGDH UMPS UNC5B UPK1A UPP1 UQCR10 USF2 USO1 USP1 USP10 USP12 USP14 USP18 USP21 USP22 USP27X USP3 USP48 UST UTP11 UTP14A UTP18 UTP6 UXS1 VAMP1 VAPB VAT1 VAV1 VCAM1 VCPKMT VDAC1 VDAC3 VEGFA VEZF1 VHL VIPAS39 VIPR1 VPS13D VPS26A VPS26C VPS28 VPS39 VPS54 VPS8 VPS9D1 VSIG4 VWF WAC WASHC3 WASHC4 WBP1L WBP2 WBP4 WDR1 WDR11 WDR12 WDR33 WDR37 WDR43 WDR62 WDR7 WDTC1 WFDC2 WHRN WIPF2 WIZ WNT11 WNT4 WNT6 WNT7A WWC3 XBP1 XDH XPO1 XRCC5 XYLT2 YARS1 YARS2 YBX3 YKT6 YME1L1 YPEL5 YRDC YTHDC1 YTHDF2 YWHAE YWHAZ ZBED1 ZBP1 ZBTB11 ZBTB38 ZC3H11A ZC4H2 ZCCHC14 ZCCHC2 ZCCHC4 ZDHHC18 ZDHHC6 ZFAND3 ZFAND6 ZFP2 ZFP36L2 ZFP37 ZFP69B ZFX ZFYVE26 ZHX2 ZKSCAN1 ZKSCAN4 ZMPSTE24 ZMYND8 ZNF107 ZNF112 ZNF132 ZNF133 ZNF135 ZNF146 ZNF154 ZNF180 ZNF185 ZNF219 ZNF225 ZNF226 ZNF235 ZNF236 ZNF248 ZNF250 ZNF32 ZNF331 ZNF33B ZNF343 ZNF35 ZNF354A ZNF385D ZNF395 ZNF415 ZNF419 ZNF440 ZNF442 ZNF451 ZNF484 ZNF500 ZNF550 ZNF592 ZNF606 ZNF609 ZNF667 ZNF675 ZNF688 ZNF711 ZNF821 ZNF839 ZNHIT2 ZNHIT3 ZPR1 ZSCAN16 ZSCAN5A ZSWIM8 ZWINT
